Paper: PMC11936671
Source: Rummagene, which extracts columns of genes from supplementary tables. Genes are given as human symbols even where the study used another organism, and not in the table's order.

Column: medi-104-e41951-s001.docx-0-Gene
Genes (7): CASZ1, LSP1, WNT2B, ADGRB3, TBX3, RXFP2, BRD8
